Paper: PMC11048894
Gene lists read by software from the paper's tables and supplementary files (Rummagene). Names were converted to human gene symbols, whatever the organism studied; row order is not kept.

Column: cimb-46-00216.nxml-Table_1-High_Betweenness_Centrality
Genes (21): GJB7, STIP1, SFT2D3, ID1, PHLDA2, PPIG, DESI2, MRPL49, HLA-DQA1, EMP1, FLT1, IPPK, BHLHE40, PDS5A, SORL1, TMCC1, TMEM54, TGFBR1, RASSF6, DHFR, DUSP4

Column: cimb-46-00216.nxml-Table_1-Unnamed_5
Genes (21): SORL1, MRPL49, HLA-DQA1, PHLDA2, GJB7, DESI2, TGFBR1, ID1, DUSP4, IPPK, FLT1, BHLHE40, SFT2D3, RASSF6, SSX5, PPIG, TMCC1, PDS5A, STIP1, EMP1, TMEM54

Column: cimb-46-00216.nxml-Table_2-High_Betweenness_Centrality
Genes (21): ATP6V0E1, POU3F2, ZNF85, GALNT2, PLEKHG2, ZNF253, ZNF257, KPNA6, EMC3, EXOC2, ZNF486, TBC1D15, ZNF429, VDAC2, KLF6, ATF2, GUCY1A2, SIKE1, ID1, AMBRA1, RAB40C

Column: cimb-46-00216.nxml-Table_2-Unnamed_5
Genes (21): ZNF253, GUCY1A2, RAB40C, ZNF257, EXOC2, ATF2, GALNT2, ATP6V0E1, EMC3, SIKE1, KPNA6, ID1, VDAC2, ZNF486, ZNF85, AMBRA1, IFNG, KLF6, ZNF429, TBC1D15, PLEKHG2

Column: cimb-46-00216.nxml-Table_3-Gene
Genes (21): STIP1, TMCC1, IPPK, EMP1, DESI2, GJB7, PPIG, SFT2D3, PDS5A, MRPL49, DUSP4, FLT1, HLA-DQA1, RASSF6, PHLDA2, BHLHE40, SORL1, TMEM54, DHFR, SSX5, TGFBR1

Column: cimb-46-00216.nxml-Table_4-Gene
Genes (21): VDAC2, RAB40C, KLF6, ATF2, ZNF429, KPNA6, POU3F2, SIKE1, EXOC2, ATP6V0E1, ZNF257, EMC3, IFNG, AMBRA1, GALNT2, TBC1D15, ZNF253, GUCY1A2, PLEKHG2, ZNF486, ZNF85

Column: cimb-46-00216.nxml-Table_5-Hub_Gene
Genes (20): ARNT, NR3C1, E2F1, TFDP1, EPAS1, VHL, RB1, ESR1, VDR, TP53, SP1, SMARCA4, CREB1, CLOCK, NFKB1, ETS1, RELA, CREBBP, EGR1, BMAL1

Column: cimb-46-00216.nxml-Table_6-Hub_Gene
Genes (20): IFNG, EGR1, NR3C1, STAT4, STAT1, STAT3, GATA1, JUN, ATF3, IRF1, RELA, YY1, STAT5B, NFKB1, CREB1, GATA3, STAT5A, SP1, TBX21, EP300
